Gene lists read by software from the paper's tables and supplementary files (Rummagene). Names were converted to human gene symbols, whatever the organism studied; row order is not kept.

Genes (51): TIRAP, NLRP2, CHMP4A, CASP3, NLRP7, CHMP4B, CASP5, CYCS, CASP8, CASP9, CHMP7, IL1B, PYCARD, NLRP3, PLCG1, CHMP6, GPX4, IRF1, CHMP2A, PRKACA, TP53, BAK1, NLRP6, BAX, GSDMA, IRF2, GSDMD, IL6, TNF, CHMP4C, CASP4, HMGB1, IL18, CHMP3, PJVK, NLRP1, NOD2, NOD1, GSDMC, IL1A, TP63, CASP1, CHMP2B, SCAF11, NLRC4, GSDME, AIM2, GSDMB, GZMB, ELANE, CASP6
Column: mmc2.docx-0-symbol

Genes (9): IL1B, IRF1, PYCARD, CHMP2A, CHMP4B, GPX4, HMGB1, CYCS, GZMB
Column: mmc3.xlsx-Sheet1-gene

Genes (151): SERPINE1, RGS1, MRGPRF, ASPN, ANGPTL2, OMD, COL1A2, HSPB7, HSPB6, ADAMTS1, ABCC9, AEBP1, GEM, CCN4, CTHRC1, KCNE4, MMP2, SFRP1, SFRP2, MXRA8, PRUNE2, THBS2, THBS1, GPNMB, GREM1, COL10A1, F13A1, ISLR, PODN, LMOD1, DPYSL3, C1S, SYNPO2, ROR2, FSTL1, FRZB, ECRG4, FBLN2, C11orf96, CCN1, FBLN5, MYL9, TNS1, ELN, SMOC2, SGCD, COMP, MYH11, COL3A1, POSTN, CLMP, CHRDL1, DDR2, PLN, SERPINF1, FNDC1, PRELP, FERMT2, SPOCK1, MFAP2, GAS1, RAB31, ITGBL1, COL8A1, PDLIM3, TAGLN, BARX1, EDNRA, VCAN, PLXDC2, CRISPLD2, CCL21, INHBA, RGMA, BGN, TNC, LUM, ACTA2, FN1, COL6A3, COL11A1, LTBP2, SSC5D, CST2, CCDC80, CNN1, NDN, CPXM2, MFAP4, CALD1, ADAMTS2, OLFML2B, SPARCL1, AOC3, FIBIN, CPED1, MEDAG, BICC1, CILP, COL14A1, APOD, MGP, COL5A2, MYLK, OGN, LOX, CPE, THBS4, FGF7, PTGIS, C7, FABP4, SERPING1, IRAG1, ACTG2, SFRP4, CCN2, GUCY1A1, HTRA3, CYP1B1, ISM1, FLNC, DCN, COL1A1, GFPT2, PGM5, COL5A1, FHL1, OLFML3, FAP, S100A7, FBLN1, FBN1, MFAP5, SPON1, TIMP3, RGS2, EFEMP1, MSRB3, DES, SYNM, COL12A1, ITGA11, SULF1, IGFBP5, GPC6, CDH11, HAND2, SPARC, ANTXR1, CHRDL2
Column: mmc4.xlsx-Sheet1-GO_KEGG

Paper: PMC10884435
